Paper: PMC12580880 (part 17 of 20)
Source: Rummagene, which extracts columns of genes from supplementary tables. Genes are given as human symbols even where the study used another organism, and not in the table's order.

Column: CAS-116-3066-s006.xlsx-Epic_UTDA_genes-BRCA
Genes (63): A2ML1 ABCA12 ABHD17C ABRACL ANKRD22 B4GALNT3 C19orf33 C3orf52 CELSR1 CHRNB4 CLEC5A CLIC6 COXFA4L3 CRYBG2 CYB561 E2F2 EFNA3 ERBB2 ERMP1 ESPL1 F12 GALE GNG4 GPR143 HMGA1 IGSF9 IVL JPT1 KCNJ6 KCNK1 KREMEN2 KRT19 LIPM LRG1 LRRC8E LYPD3 MAB21L4 MAL2 MBOAT2 MEX3A MUC1 NHERF1 NKAIN1 NTSR1 NUAK2 PARD6B PHLDA2 PODXL2 RASL11B S100A14 SACK1H SDC1 SLC23A1 SLC2A1 SMCO2 SPINT2 SPTSSB TLCD1 TMSB15A TRIM59 TUBA1C UNC5B VAV3

Column: CAS-116-3066-s006.xlsx-Epic_UTDA_genes-THCA
Genes (51): ABCA12 ANKRD22 B4GALNT3 C19orf33 C1orf226 CD164L2 CDH3 CHRNB4 CLDN1 COXFA4L3 CRYBG2 EHF ESPN GALE GRB7 ITGA2 IVL KLC3 KLK11 KRT19 LAMB3 LIPM LPAR3 LRG1 LRRC8E MAB21L4 MEX3A MMP7 MYRF NECTIN4 NOS1AP PERM1 PERP PHLDA2 PLEKHN1 RAET1G S100A11 SCEL SDC1 SEL1L3 SERPINB5 SFN SLC35F2 SOWAHB TACSTD2 TBC1D2 TLCD1 TMEM40 TMSB10 UNC5B XDH

Column: CAS-116-3066-s003.xlsx-End_DTUA_genes-LUSC
Genes (427): A2M ABLIM3 ACADL ACKR1 ACSL5 ACVRL1 ADAMTS1 ADAMTS15 ADAMTS4 ADAMTS9 ADCY4 ADGRB3 ADGRF5 ADGRG4 ADGRL2 ADGRL4 ADORA2A ADRB1 ADRB2 AFAP1L1 AGTR1 AKAP12 ALOX5AP ANXA6 AOC3 APBB1IP APOL3 APOLD1 AQP1 ARAP3 ARHGAP29 ARHGAP31 ARHGAP42 ARHGAP6 ARHGEF15 ARRDC2 ART4 ATP10A ATP11A ATP1A2 AVPR2 B3GAT2 BMP2 BMP6 BMPER BMX BTBD19 BTK BTNL9 C11orf96 C14orf180 C1orf162 C5AR1 CA4 CADM2 CALCRL CASKIN2 CASS4 CAV1 CBFA2T3 CCDC85A CCL21 CCN5 CCRL2 CD163 CD300C CD300LG CD302 CD33 CD36 CD69 CD93 CDH5 CEACAM21 CEACAM4 CEMIP2 CHRD CLDN5 CLEC12A CLEC4E CMA1 CNR1 COL25A1 CORO6 COX7A1 CPED1 CPM CR1 CRIP2 CSF3R CST7 CTSG CX3CR1 CXCR1 CYP3A5 CYP4B1 CYP7A1 CYTH4 DAAM2 DAB2 DAPK1 DENND3 DEPP1 DIO3 DIPK2B DLC1 DNM3 DOCK4 DOCK6 DOCK9 DOK2 DOK6 DPYSL2 DRAM1 DYNLT5 ECSCR EDNRB EGFL7 ENG ENPEP ENPP4 EPAS1 EPB41L4A ERG ESAM ETS1 F10 F2RL3 FADS3 FAM110D FAM124B FBLN5 FCGR2C FCGR3B FCN1 FCN3 FERMT2 FFAR3 FGD2 FGD4 FGD5 FGF10 FGF2 FGF22 FHL1 FHL5 FIBIN FILIP1 FKBP5 FLI1 FLT1 FPR1 FSTL3 FYN FZD4 GAB2 GALNT15 GASK1A GCOM1 GFPT2 GFRA2 GIMAP1 GIMAP1-GIMAP5 GIMAP4 GIMAP5 GIMAP6 GIMAP7 GIMAP8 GJA4 GJA5 GLDN GLIS2 GMFG GNG11 GOLGA8B GOLGA8M GPBAR1 GPER1 GPM6B GPR146 GPR17 GPR4 GPRC5A GRAP GRAPL GRK5 HAPLN2 HECW2 HEG1 HHIP HIF3A HLA-E HLX HMBOX1 HPCAL1 HPGD HRC ICAM2 IFITM2 IL12A IL16 IL18R1 IL18RAP IL33R IL3RA IL6ST IP6K3 ITGA1 ITGA10 ITGA9 ITGAM ITM2A IZUMO1 JCAD KANK2 KANK3 KCNB1 KIAA0040 KIF17 KIF19 KL KLF15 KLF2 KLF9 KLKB1 LAMA2 LATS2 LCN10 LCN6 LDB2 LGI4 LHCGR LIF LILRA1 LILRA5 LILRA6 LILRB3 LILRB5 LIMS2 LIN7A LMCD1 LMO3 LMOD1 LONRF3 LOXHD1 LPL LRCH2 LRRC32 LRRN3 LYL1 LYST MAFK MAMLD1 MAP1LC3C MAP3K6 MCAM MEOX2 MFAP4 MGLL MLKL MMP19 MMP23B MMRN1 MMRN2 MS4A4E MS4A7 MSR1 MSRB3 MYL9 MYLK MYO1F MYZAP MZF1 NCF4 NEDD9 NEXN NFATC4 NHERF2 NIPSNAP3B NKTR NOS3 NOSTRIN NOTCH4 NOVA2 NR5A2 P2RX6 P2RY14 PAG1 PALD1 PALM PALM2AKAP2 PCDH12 PCDH17 PCDH9 PDE4D PDE5A PDGFB PDGFRA PDGFRB PDK4 PDZD2 PDZRN4 PEAK3 PECAM1 PER1 PITPNM2 PLA1A PLEKHG2 PLSCR4 PODN PODXL PPP1R12C PPP1R16B PRELP PRICKLE2 PROK1 PRRG1 PTPRC PTPRM RAB8B RALGAPA2 RAMP3 RAPGEF2 RAPGEF4 RAPGEF5 RARRES2 RASA4 RASA4B RASGRP4 RASIP1 RBMS2 RBMS3 RBPMS RD3 RFTN1 RGCC RGS7BP RIPOR1 RNASE2 ROBO4 RPGR RRAS S1PR1 S1PR3 SAMD4A SAMSN1 SASH1 SCARF1 SEC31B SEMA3G SEPTIN4 SH2B3 SH2D4B SH3BP5 SH3RF3 SHANK3 SHE SHROOM4 SIGLEC1 SIRPB2 SLA SLC11A1 SLC19A3 SLC25A18 SLC2A3 SLC5A10 SLCO2A1 SLCO2B1 SLCO4A1 SLIT2 SNRK SORBS1 SOX18 SPARCL1 SPI1 SPNS2 SPRY1 SRPX SSH2 ST6GALNAC3 STAB1 STON1-GTF2A1L SULT1C4 SYNE3 SYTL4 TACC1 TAL1 TBC1D2B TDRD10 TEK TFPI TGFBR2 TGFBR3 TGM2 TIE1 TIMP3 TIMP4 TLDC2 TLR2 TLR4 TMEM100 TMEM132C TMEM150B TMEM204 TMEM47 TMEM88 TMT1A TNFRSF1B TNS2 TRIP10 TRPV2 TSC22D3 TSPAN12 TXNIP USP53 VENTX VNN2 VSIG4 VWA3A VWF WWC2 ZBTB16 ZBTB47 ZCCHC24 ZFP92 ZNF385D ZNF763

Column: CAS-116-3066-s003.xlsx-End_DTUA_genes-UCEC
Genes (374): A2M ABLIM3 ACKR1 ACVRL1 ADAMTS1 ADAMTS4 ADCY2 ADCY4 ADGRB3 ADGRF5 ADGRG4 ADGRL4 ADRB2 AFAP1L1 AGTR1 AKAP12 ALDH1L1 ANGPTL2 ANKRD33B ANO6 ANTXR2 AOC3 APOL3 APOLD1 AQP1 ARHGAP10 ARHGAP31 ARHGAP6 ARHGEF15 ART4 ASIP ATG2B ATP10D ATP2B4 B3GAT2 BCL2 BMPER BMX BTBD19 BTNL9 C11orf96 C14orf180 C1QTNF1 C1orf21 C8orf88 CA4 CALCRL CALHM5 CAMKK1 CAPN11 CAV1 CBFA2T3 CBY3 CCDC80 CCDC85A CCL21 CCN5 CCND2 CD300LG CD302 CD93 CDC42EP3 CDH5 CDKL1 CFL2 CHRD CLDN5 CLEC4G CLIC4 CLMP CMA1 CNR1 CNTFR COL15A1 CORO6 COX7A1 CPED1 CRHBP CRIM1 CSPG4 CTSG CTSK CXCL12 CYP7A1 CYTL1 DAAM2 DAB2 DENND3 DEPP1 DGKH DIO3 DIPK2B DLC1 DOCK4 DPYD DRP2 DSTN DYNLT5 ECSCR EDIL3 EDNRB EGFL7 EHD2 ENPEP ENPP2 EPAS1 EPB41L3 EPS8 ERG ESAM F10 F13A1 FAM110D FAM219A FBLN5 FBXL7 FERMT2 FGD5 FGF10 FGF2 FGF22 FHL1 FHL5 FIBIN FILIP1 FKBP5 FLI1 FLNA FOXJ2 FOXO1 FSTL3 FZD4 GAB2 GALNT15 GASK1A GCOM1 GFPT2 GGT5 GHR GIMAP1 GIMAP1-GIMAP5 GIMAP5 GIMAP6 GIMAP7 GIMAP8 GNG11 GOLGA8A GOLGA8B GOLGA8M GPR142 GPR146 GPR17 GRK5 GSE1 GSN GTF2A1L HAPLN2 HEG1 HERC1 HIF3A HOXD3 HOXD4 HRC IGFBP4 IGFBP5 IL16 IL33R IL6ST ILK IP6K3 ITGA10 ITM2A IZUMO1 JAK2 JCAD KALRN KANK2 KANK3 KCNB1 KCTD12 KL KLF15 KLF2 KLF7 KLF9 KRT222 LAMA2 LATS2 LCN10 LCN6 LDB2 LGI4 LHCGR LHX6 LILRB5 LIMS2 LIN7A LMCD1 LMO3 LMOD1 LRCH1 LRCH2 LRP1 LRRC32 LRRC8C LRRTM2 LYST MAFK MAMLD1 MAMSTR MAOA MAP3K6 MAS1L MAST4 MATN2 MCAM MEF2A MEF2D MEOX1 MEOX2 MFAP4 MICAL2 MMP19 MMRN1 MMRN2 MOSMO MS4A4E MSRB3 MXRA8 MYL9 MYLK MYZAP NACAD NCAM1 NEURL1B NEXN NFATC4 NGF NKTR NLGN2 NLGN3 NOSTRIN NOTCH4 NOVA2 NR2C2 NRP2 NXPE3 OLFM1 OMD OTUD7A P2RX6 PALM2AKAP2 PAPPA PCOLCE2 PDE10A PDGFRA PDGFRB PDK4 PDZD2 PDZRN4 PECAM1 PER1 PIEZO1 PITPNM2 PLA2R1 PLK5 PLSCR4 PODN PPP1R12A PPP1R12C PPP1R16B PRELP PRICKLE2 PROCR RAB30 RAB31 RAB3IL1 RAB8B RAPGEF4 RARRES2 RASA4 RASA4B RASGRF2 RASGRP4 RASL11A RASSF8 RBM33 RBMS3 RBPMS RERE REV3L RFTN1 RIPOR1 ROBO4 S1PR1 S1PR3 SAMD4A SCARF1 SEC31B SEPTIN4 SESN1 SH3BP5 SHANK3 SHE SLC10A6 SLC1A7 SLC25A18 SLC2A3 SLC38A11 SLCO2A1 SLCO2B1 SLIT2 SORBS1 SORCS2 SOX18 SPARCL1 SRPX ST6GALNAC3 STAB1 STAT5B STOM STON1 STON1-GTF2A1L SULT1B1 SYNE3 SYTL4 TACC1 TACR1 TAL1 TBC1D2B TBL1X TCF4 TDRD10 TEK TGFBR2 TGFBR3 TGM2 THBD THBS2 TIE1 TIMP3 TIMP4 TINAGL1 TLL1 TMEM132C TMEM200A TMEM204 TMEM47 TMEM88 TMT1A TNS2 TPM1 TRIM9 TSC22D3 TSPAN7 TULP1 TULP2 TXNIP UST VENTX VPS13B VWF WNT2B XYLT1 ZBTB16 ZBTB47 ZCCHC24 ZHX3 ZNF154 ZNF229 ZNF25 ZNF334 ZNF385D ZNF699

Column: CAS-116-3066-s003.xlsx-End_DTUA_genes-THYM
Genes (395): ABHD2 ABI3 ACOT9 ADAMTS2 ADAP2 ADCY4 ADD2 ADRB2 AKAP19 ALOX5AP ALPK1 ANTXR2 AOAH APBB1IP ARAP3 AREG ARHGDIB ART4 ASAP1 ASPH ATP10A ATP11A ATP11B ATXN7 BACH1 BCL2L1 BHLHE40 BMX BNIP3L BTBD19 BTK C1orf162 C3AR1 C5AR1 CA4 CANT1 CASS4 CAST CCDC93 CCL3 CCR1 CCR2 CCRL2 CD163 CD300A CD300C CD302 CD33 CD36 CD53 CD58 CD68 CD93 CDA CDC42EP2 CDC42EP3 CDKL1 CDS2 CEACAM21 CEACAM4 CHPT1 CHST11 CHST7 CLEC12A CLEC4E CLEC4G CLEC7A CLIP1 CMIP CORO1A CPM CPNE2 CR1 CSF1R CSF2RA CSF3R CSGALNACT2 CST7 CTSA CTSC CTSG CTSS CX3CR1 CXCR1 CXCR4 CYBB CYP7A1 CYSLTR1 CYTH4 DAAM2 DDIT4 DENND3 DENND5A DIP2B DOCK4 DOK2 DPYD DUSP3 DUSP5 E2F3 ECE1 ELMO1 EREG ERFE ERO1A F13A1 FBXL5 FBXO7 FCER1G FCGR2A FCGR2B FCGR2C FCGR3A FCGR3B FCGRT FCN1 FERMT3 FFAR3 FGD2 FGD4 FGFBP2 FKBP5 FLI1 FLNA FLOT1 FNDC3B FOSL2 FOXO3 FPR1 FURIN GAB2 GALK1 GALNT10 GAPT GAS2L1 GBGT1 GCOM1 GIMAP1 GIMAP1-GIMAP5 GIMAP4 GIMAP5 GIMAP6 GIMAP8 GLUL GNA13 GNAI2 GNG2 GNGT2 GNS GPBAR1 GPR146 GPR17 GPR183 GRB10 GZMB HCK HCLS1 HHEX HLA-E HLX HPCAL1 HPGD HYCC2 IER3 IFITM1 IFITM2 IFITM3 IFNGR1 IGF2R IGLON5 IGSF6 IL10RA IL13RA1 IL16 IL18R1 IL18RAP IL1R2 IL33R ILK IQGAP1 ITCH ITGAM ITGB2 ITPRIP JAK2 KAT6A KIAA0040 KLF2 KLF3 KLF7 LAPTM5 LASP1 LATS2 LCN10 LCP2 LEFTY1 LIF LILRA1 LILRA5 LILRA6 LILRB3 LILRB4 LIN7A LONRF3 LOXHD1 LRRC8C LRRFIP1 LST1 LYL1 LYST MAN1A1 MAN2A2 MAP1LC3B MAP2K3 MAP3K5 MAP4K4 MAPK1 MAPK7 MCTP1 MICAL2 MKNK2 MLKL MLXIP MMRN1 MPEG1 MS4A4A MS4A4E MS4A6A MSL1 MSN MYL12A MYO1F NCAM1 NCF4 NEDD9 NIN NKG7 NLGN3 NR1I3 NUMB OPRL1 OSBPL8 OSER1 OSM P2RY13 PAG1 PCGF5 PCNX1 PDE4D PEAK3 PECAM1 PER1 PFKFB3 PHF21A PICALM PIP4K2A PLA2G4A PLCG2 PLEK PLEKHM1 PLXDC2 POLL POLR2J2 PPP1R16B PRDM1 PRF1 PRMT2IP PTPN12 PTPRC PXK QTMAN RAB31 RAB8B RABGEF1 RALGAPA2 RAP1A RASGRP4 RASSF4 RC3H1 RCOR1 RELT RENBP RFLNB RIPK2 RNASE2 RNASE6 RNF125 RNF167 RNF24 RUBCN S1PR1 SAMD8 SAMHD1 SAMSN1 SASH3 SCARF1 SCIMP SDCBP SEMA6B SERPINB9 SESN2 SH2B3 SH2D4B SH3KBP1 SIGLEC10 SIGLEC12 SIGLEC7 SIPA1 SIPA1L2 SIRPA SIRPB2 SKAP2 SLA SLC11A1 SLC1A7 SLC2A3 SLC31A2 SLC36A4 SLC37A3 SLC51A SLC5A10 SLC7A5 SLCO4A1 SMARCD3 SNX20 SNX3 SOAT1 SOS2 SP1 SPDYE2B SPDYE6 SPECC1 SPI1 SRGAP2 SRGN SSH1 SSH2 ST3GAL1 ST6GALNAC3 ST8SIA4 STAB1 STAT5B STK17B STOM SULT1B1 SUSD6 SYNE3 TAL1 TASL TBKBP1 TBL1X TCN2 TGFB1 TGFBR1 TGFBR2 TGOLN2 THBD TIMP4 TIPE2 TLDC2 TLR2 TLR4 TLR6 TLR8 TMCC3 TMEM140 TMEM150B TMEM88 TNFAIP6 TNFRSF10D TNFRSF1B TNFRSF8 TPK1 TRIM25 TRPV2 TSC22D3 TSPAN14 TXNIP TYROBP UBR2 UPP1 VCAN VENTX VIM VNN2 VSIG4 WAS WDR26 WNT16 ZBTB16 ZBTB34 ZBTB7B ZNF267 ZNFX1 ZSWIM6

Column: CAS-116-3066-s003.xlsx-End_DTUA_genes-LUAD
Genes (318): A2M ABLIM3 ACADL ACKR1 ACVRL1 ADAMTS1 ADAMTS15 ADAMTS4 ADAMTS9 ADARB2 ADCY4 ADGRB3 ADGRG4 ADGRL2 ADM5 ADRB1 ADRB2 AFAP1L1 AGTR1 AKAP12 AOC3 APOL3 APOLD1 ARAP3 ARHGAP31 ARHGAP6 ARHGEF15 ARRDC2 ART4 ATP1A2 B3GAT2 BMPER BMX BTBD19 BTNL9 C11orf96 C14orf180 C1QTNF1 C1orf162 C5AR1 CA4 CALCRL CASKIN2 CASS4 CAV1 CBFA2T3 CCDC85A CCN5 CD163 CD300LG CD33 CD36 CD93 CDH5 CEACAM4 CLDN5 CLEC12A CLEC4E CNR1 CNTFR CORO6 COX7A1 CPED1 CSF3R CSPG4 CTSG CXCR1 CYP3A5 CYP4B1 CYP7A1 DAB1 DENND3 DEPP1 DGKH DIO3 DIPK2B DLC1 DOCK4 DOCK6 DYNLT5 ECSCR EDNRB EFNB1 EGFL7 EMP1 ENG EPAS1 ERG ESAM EXOC3L4 F10 F2RL3 FADS3 FAM110D FBLN5 FBXL7 FCGR3B FCN1 FCN3 FERMT2 FGD2 FGD5 FGF10 FGF2 FGF22 FGFBP2 FHL1 FHL5 FIBIN FLI1 FMO3 FPR1 FRMD4A FSTL3 FUT1 FZD4 GALNT15 GALNT18 GASK1A GCOM1 GFPT2 GHR GIMAP1 GIMAP1-GIMAP5 GIMAP5 GIMAP6 GIMAP7 GIMAP8 GJA4 GLDN GOLGA8B GOLGA8M GPBAR1 GPER1 GPM6B GPR146 GPR17 GPR4 GRAPL GRK5 GTF2A1L HAPLN2 HECW2 HEG1 HHIP HIF3A HLX HRC ICAM2 IL12A IL16 IL18R1 IL18RAP IL1R2 IL33R IL3RA ITGA1 ITGA10 ITM2A ITPRIP IZUMO1 JCAD KANK2 KANK3 KIAA0040 KIF17 KL KLF15 KLF2 KLF9 KLKB1 LAMA2 LAMB1 LCN10 LCN6 LDB2 LGI4 LILRA1 LILRA5 LILRA6 LILRB3 LILRB5 LIMS2 LIN7A LMCD1 LMOD1 LOXHD1 LPL LRRC32 LRRN3 MAMLD1 MAP3K6 MAS1L MCAM MEOX2 MFAP4 MMP19 MMRN1 MMRN2 MS4A4E MS4A7 MSRB3 MYL9 MYLK MYO1F MYZAP NEXN NKTR NOSTRIN NOTCH4 NOVA2 OTUD7A P2RX6 PALD1 PALM PALM2AKAP2 PALMD PCDH12 PCDH17 PDE5A PDGFB PDGFRA PDGFRB PDK4 PDZD2 PDZRN4 PEAK3 PECAM1 PER1 PIK3R1 PITPNM2 PLA1A PLSCR4 PODN PODXL PRELP PRICKLE2 PTPRM RAMP3 RAPGEF4 RASGRP4 RASIP1 RBMS2 RBMS3 RD3 RELT RGCC RIPOR1 RNF217 ROBO4 RPGR S1PR1 S1PR3 SAMD4A SASH1 SCARF1 SEC31B SEMA3G SEPTIN4 SERPINE1 SESN1 SH2D4B SHANK3 SHROOM4 SIRPB2 SLC11A1 SLC19A3 SLC2A3 SLC5A10 SLCO2A1 SLCO4A1 SLIT2 SNRK SORBS1 SOX13 SOX18 SPARCL1 SPNS2 SRPX ST6GALNAC3 STAB1 STON1 STON1-GTF2A1L SULT1B1 SULT1C4 SYNE3 TACC1 TAL1 TCF4 TEK TGFBR3 TGM2 THBD TIE1 TIMP3 TIMP4 TINAGL1 TLDC2 TMEM100 TMEM132C TMEM204 TMEM47 TMEM88 TMT1A TMTC1 TNS2 TRIP10 USP53 VENTX VNN2 VSIG4 VWA3A VWF WNT2B ZBTB16 ZCCHC24 ZFP92 ZNF385D

Column: CAS-116-3066-s003.xlsx-End_DTUA_genes-COAD
Genes (313): ABCA1 ABCG4 ABLIM3 ACADL ACKR1 ADAMTS1 ADARB2 ADCY2 ADCY4 ADD2 ADGRB3 ADGRG4 ADGRL2 ADGRL3 ADH1C ADRB1 ADRB2 AGTR1 AKAP12 AKAP19 AMOTL1 ANKRD33B AOC3 ARHGAP10 ARHGAP6 ASIP ATP1A2 ATP2B4 AVPR2 B3GAT2 BAALC BCL2 BMP6 BMX BTNL9 C10orf143 C11orf96 C14orf180 C2CD4C C3orf80 C8orf88 CA4 CADM2 CAV1 CBLN3 CBY3 CCDC85A CCL13 CCL21 CCN5 CD163 CD300LG CD33 CD36 CDC42EP3 CERS1 CFL2 CHRD CHST3 CLDN5 CLEC4G CLMP CMA1 CNR1 CNTFR COL25A1 CORO6 COX7A1 CPED1 CPNE8 CRHBP CRYGN CSPG4 CTSG CXCL12 CYP4B1 CYP7A1 CYTL1 DAAM2 DAPK1 DDX25 DENND3 DENND5A DEPP1 DLC1 DPYD DRP2 DYNLT5 EFEMP2 EHD2 EMILIN3 ENPP2 EPB41L3 F13A1 FADS3 FAM110D FAM43B FBLN5 FBXL7 FCGR2C FERMT2 FFAR3 FGD2 FGF10 FGF2 FGF22 FGFBP2 FHL1 FHL5 FILIP1 FKBP5 FLNA FOLR2 FST FSTL3 FZD4 GALNT15 GASK1A GDF1 GFPT2 GFRA2 GHR GIMAP1 GIMAP5 GLDN GNAI1 GNG11 GNG2 GOLGA8A GOLGA8B GOLGA8M GPER1 GPM6B GPR142 GPR146 GPR17 GPR173 GSN GTF2A1L HAPLN2 HDGFL3 HIF3A HLX HOXD3 HOXD4 HPGD HRC HYCC1 IL18RAP IL33R ILK IP6K3 IQCJ-SCHIP1 ITGA1 ITGA10 ITM2A JCAD KANK2 KANK3 KCNB1 KIF17 KL KLF15 KLF2 KLF9 KLHL5 KLKB1 KRT222 LAMA2 LCN10 LCN6 LDLRAD2 LGI4 LHCGR LILRB5 LIMS2 LMO3 LMOD1 LRCH2 LRRC3B MAMLD1 MAP1LC3C MAP3K14 MAP3K6 MAS1L MATN2 MCAM MEOX1 MEOX2 MFAP4 MMRN1 MS4A4E MSRB3 MTCL1 MYL9 MYLK NACAD NCAM1 NEXN NFATC4 NGF NIPSNAP3B NKTR NLGN2 NLGN3 NRP2 OLFM1 OMD OTUD7A P2RX6 P2RY14 PALM PALMD PCDH9 PCOLCE2 PCSK5 PDE4D PDE5A PDGFRA PDK4 PDZRN4 PER1 PITPNM2 PLEKHO1 PLK5 PLSCR4 PNMA8B PODN PPP1R12A PPP1R12C PRELP PRICKLE2 PROK1 PTPRM PXDC1 RARRES2 RASA4 RASGRP4 RASSF4 RASSF8 RBMS3 RBPMS RD3 RNF217 S1PR1 S1PR3 SAMD4A SASH1 SEC31B SEMA3G SEPTIN4 SHANK3 SHE SIGLEC1 SLC25A18 SLC51A SLIT2 SMARCD3 SORBS1 SOX18 SPARCL1 SRPX SSTR2 ST6GALNAC3 STAB1 STOM STON1 STON1-GTF2A1L SYNE3 TACR1 TAL1 TBKBP1 TCF15 TDRD10 TGFBR3 TIMP4 TLL1 TMEM100 TMEM37 TMEM47 TMEM88 TMT1A TMTC1 TNS2 TP53INP2 TPM1 TRIM9 TSC22D3 TSPAN7 TULP1 TULP2 TXNIP UCHL1 UST VN1R1 VSIG4 VWA3A WDR86 WNT16 WNT2B ZBTB16 ZBTB47 ZCCHC24 ZFHX4 ZFP92 ZIK1 ZNF154 ZNF229 ZNF25 ZNF304 ZNF385D ZNF418 ZNF671

Column: CAS-116-3066-s003.xlsx-End_DTUA_genes-UCS
Genes (272): ABLIM3 ACKR1 ADAMTS1 ADCY4 ADGRB3 ADGRF5 ADGRG4 ADGRL4 ADRB2 AFF1 ALDH1L1 ALPK1 ANKRD33B ANTXR2 AOC3 APOL3 APOLD1 AQP1 ARHGAP6 ARHGEF15 ART4 ATG2B ATOSA ATP2B4 ATXN7 AVPR2 BCL2 BMX BTBD19 BTNL9 C10orf143 C11orf96 C14orf180 C1QTNF1 CA4 CAMKK1 CAPN11 CAV1 CCDC85A CCN5 CD300LG CDKL1 CHIC1 CHRD CLDN5 CLIP1 CNR1 CORO6 COX7A1 CPED1 CRHBP CXCL12 CYP3A5 CYP4B1 CYP7A1 DENND3 DEPP1 DGKH DIPK2B DOCK4 DPYD DYNC1LI2 DYNLT5 ECSCR EDNRB ENPEP EPAS1 EPS8 ESAM FADS3 FAM110D FAM219A FBXO31 FCGR2C FERMT2 FGD5 FGF2 FGF22 FHL1 FHL5 FILIP1 FKBP5 FLNA FOXO1 GALNT15 GASK1A GCOM1 GGT5 GIMAP1 GIMAP1-GIMAP5 GIMAP5 GIMAP6 GIMAP7 GIMAP8 GJA4 GOLGA8A GOLGA8B GOLGA8M GPR146 GPR17 GRAPL GSN GTF2A1L GTF2IRD2 HAPLN2 HERC1 HOXD3 HOXD4 HPGD IGFBP5 IL15 IL16 IL18RAP IL33R ILK IQGAP1 ITGA1 ITGA10 IZUMO1 JAK2 KALRN KANK2 KANK3 KCNB1 KLF15 KLF2 KLF7 KLF9 KRT222 LCN10 LCN6 LDB2 LGI4 LIMS2 LIN7A LMO3 LMOD1 LRRC32 LYST MAFK MAOA MAP3K5 MAP3K6 MAS1L MAST4 MATN2 MCF2L MCTP1 MICAL2 MLKL MMP19 MMRN1 MMRN2 MS4A4E MSRB3 MYL9 MYLK MYZAP MZF1 NCAM1 NEURL1B NEXN NFATC4 NKTR NLGN2 NOS3 NOSTRIN NOTCH4 NOVA2 NR2C2 OLFM1 OMD OTUD7A PAPPA PDGFRA PDGFRB PDK4 PECAM1 PER1 PIEZO1 PIK3R1 PITPNM2 PLA2R1 PLCG2 PLK5 PLSCR4 PODN PODXL POLR2J2 PPP1R12A PPP1R12C PPP1R16B PRELP PRICKLE2 PRKCH PTPRM PXK RARRES2 RASA4 RASA4B RASGRF2 RASL11A RBM33 RBPMS RERE REV3L RGS7BP ROBO4 RPGR S1PR1 S1PR3 SAMD4A SBF2 SCARF1 SEC31B SESN1 SH3BP5 SHANK3 SHE SLC10A6 SLC1A7 SLC25A18 SLC38A11 SLC5A10 SLCO2A1 SLCO4A1 SORBS1 SOX13 SPARCL1 SPDYE2 SPNS2 STAT5B STOM STON1 STON1-GTF2A1L SYNE3 SYTL4 TACC1 TACR1 TAL1 TBC1D2B TBL1X TDRD10 TEK TGFBR2 TGFBR3 TGM2 TIE1 TIMP3 TIMP4 TINAGL1 TLDC2 TLR4 TMEM132C TMEM200A TMT1A TNS2 TPM1 TRIP10 TSC22D3 TULP2 TXNIP USP53 VENTX VPS13B VWF ZBTB16 ZBTB7A ZCCHC2 ZNF154 ZNF25 ZNF699

Column: CAS-116-3066-s003.xlsx-End_DTUA_genes-BRCA
Genes (284): ABLIM3 ACADL ACKR1 ADAMTS1 ADAMTS18 ADAMTS9 ADCY4 ADGRB3 ADGRF5 ADGRG4 ADGRL3 ADGRL4 ADH1C ADM5 ADRB2 AFAP1L1 AIRE AKAP12 AKAP19 ALDH1L1 ANGPTL2 ANGPTL4 ANTXR2 AOC3 APOLD1 AQP1 ARAP3 ARHGAP10 ARHGAP6 ARHGEF15 ART4 ASIP ATP1A2 AVPR2 B3GAT2 BMP2 BMP6 BMPER BMX BTNL9 C11orf96 C14orf180 C1QTNF1 C2CD2 C8orf88 CA4 CAPN11 CAV1 CCDC3 CCDC85A CCL13 CCL21 CCN5 CD209 CD248 CD300LG CD302 CD36 CDH5 CFL2 CHST7 CLDN5 CLEC4G CLMP CMA1 CNR1 CNTFR COL25A1 COX7A1 CPED1 CPM CRHBP CTSG CXCL12 CYP3A5 CYP7A1 CYTL1 DAAM2 DENND3 DEPP1 DIPK2B DLC1 DOC2B ECSCR EDNRB EGFL7 EHD2 EMILIN3 EMP1 ENPP2 EPAS1 ERG ERRFI1 ESAM F10 F2RL3 FADS3 FAM110D FAM89A FBLN5 FCN3 FERMT2 FFAR3 FGF2 FGFBP2 FHL1 FHL5 FOLR2 FOXO1 FZD4 GALNT15 GFRA2 GHR GIMAP5 GIMAP8 GLDN GNAI1 GNG11 GNG2 GOLGA8A GOLGA8B GOLGA8M GPBAR1 GPM6B GPR142 GPR146 GPR17 GRK5 GSE1 GSN GTF2A1L HAPLN2 HIF3A HOXD3 HOXD4 HRC HYCC1 ICAM2 ID1 IL33R INSYN2B ITGA10 ITM2A IZUMO1 KANK3 KCNB1 KIF17 KL KLF15 KLF2 KLF9 LAMA2 LCN10 LCN6 LDB2 LGI4 LHCGR LHX6 LILRB5 LIMS2 LIPE LMO3 LMOD1 LONRF3 LPIN1 LPL LRCH2 LRP1 LRRC3B LRRN3 LRRTM2 MAOA MAP1LC3C MAS1L MATN2 MCAM MEOX1 MEOX2 MFAP4 MGLL MMP19 MMRN1 MMRN2 MS4A4E MSRB3 MYLK MYZAP NEDD9 NEURL2 NEXN NIPSNAP3B NMNAT2 NOTCH4 NOVA2 NRN1 P2RX6 P2RY14 PALM PALM2AKAP2 PALMD PCDH9 PCOLCE2 PCSK5 PDGFRA PDK4 PDZD2 PECAM1 PER1 PFKFB3 PLA2R1 PLK5 PLSCR4 PODN PPP1R16B PRELP PROK1 PTCHD3 PTPRM RARRES2 RASIP1 RBMS3 RBPMS RGCC RGS7BP ROBO4 S1PR1 SAMD4A SASH1 SCARF1 SEC31B SEMA3G SHANK3 SHE SLC10A6 SLC19A3 SLC1A7 SLC25A18 SLC2A3 SLC35G2 SLC7A6 SLCO4A1 SORBS1 SOX18 SPARCL1 SPATA9 SPRY1 SRPX ST6GALNAC3 STAB1 STON1 STON1-GTF2A1L SYNE3 TACC1 TACR1 TAL1 TBX15 TCF15 TDRD10 TEK TFPI TGFBR2 TGFBR3 TIE1 TIMP4 TINAGL1 TLDC2 TMEM100 TMEM132C TMEM37 TMEM88 TMT1A TMTC1 TNFRSF10D TNFRSF8 TNS2 TSPAN7 TXNIP USP53 VENTX VSIG4 VWF WDR86 ZBTB16 ZCCHC24

Column: CAS-116-3066-s003.xlsx-End_DTUA_genes-OV
Genes (275): ABCD4 ABLIM3 ACADL ACKR1 ADAMTS1 ADAMTS4 ADCY2 ADCY4 ADGRB3 ADGRG4 ADH1C ADORA2A AFF1 AGTR1 AKAP12 ALDH1L1 ANGPTL2 ANO4 ANTXR2 ANXA6 AOC3 ARG2 ARHGAP10 ARHGAP6 ART4 ASIP ATP10D ATP1A2 AVPI1 B3GAT2 BCL2 BMPER BMX BTBD19 C11orf96 C14orf180 C1QTNF1 C1orf21 C2CD2 C6orf163 C8orf88 CA4 CAMKK1 CAV1 CBLN3 CCDC66 CCDC93 CCL21 CCN5 CD300LG CD302 CDAN1 CEP95 CHRD CHST3 CHST7 CLDN5 CLEC4G CLMP CNR1 COL15A1 CORO6 COX7A1 CPED1 CRHBP CSPG4 CTNNAL1 DAPK1 DCUN1D4 DDIT4 DENND3 DENND4A DEPP1 DGKH DIO3 DLC1 DOK6 DPYD DRP2 EMILIN3 ENG EPB41L3 EPS8 ERRFI1 F10 FBLN5 FBXL7 FBXO31 FGD4 FGF10 FGF2 FGF22 FHL1 FHL2 FHL5 FKBP5 FOXO1 FSTL3 GALNT10 GALNT15 GASK1A GFPT2 GHR GLUL GNG11 GOLGA8A GOLGA8B GOLGA8M GPR17 GRK5 GSE1 GTF2A1L GTF2IRD2 HAPLN2 HERC1 HIF3A HRC HTRA1 IGFBP4 IGFBP5 IL33R INSYN2B ITGA10 ITM2A JAK2 KANK2 KANK3 KLF15 KLF2 KLF9 KLKB1 KRT222 LAMA2 LAMB1 LCN10 LCN6 LDB2 LGI4 LHCGR LILRB5 LIN7A LMOD1 LONRF1 LPIN1 LPL LRCH2 LRP1 LRRN3 LYST MAOA MAP1LC3C MAP3K5 MATN2 MEOX2 MFAP4 MMP19 MMP23B MMRN1 MOCOS MS4A4E MSRB3 MTERF4 MYCBP2 MYLK MYZAP NCAM1 NEXN NFATC4 NGF NIPSNAP3B NKTR NLGN2 NLGN3 NOSTRIN OLFM1 OMD OTUD7A P2RX6 PAPPA PCNX1 PCSK5 PDE10A PDE5A PDGFRA PDGFRB PDK4 PDZRN4 PER1 PGAP1 PITPNM2 PLA2R1 PLK5 PLS3 PLXNA2 PODN PPP1R12C PRELP PRICKLE2 PROK1 RAB3IL1 RAB8B RAPGEF4 RASA4 RASGRF2 RBMS3 RBPMS RGS17 RGS7BP RHOBTB3 RNF217 S1PR3 SAMD8 SCARB1 SDC2 SEC31B SEPTIN4 SESN1 SH3BP5 SHE SLC10A6 SLC19A2 SLC1A7 SLC25A18 SLC2A13 SLC5A10 SLCO4A1 SMYD4 SORBS1 SPAG9 SPARCL1 SPATA9 SRPX STAT5B STMN3 STON1-GTF2A1L SULT1B1 SULT1C4 SYNE3 SYTL4 TACC1 TAL1 TBC1D2B TBKBP1 TCF4 TDRD10 TEK TFPI TGFBR3 TK2 TMEM200A TMEM204 TNFRSF10D TNS2 TRABD2A TRIB2 TRIM9 TRIP10 TSC22D3 TULP2 UST VENTX VIM WNT2B XYLT1 ZBTB16 ZCCHC24 ZFAND5 ZFTA ZHX3 ZNF154 ZNF226 ZNF25 ZNF334 ZNF385D ZNF699

Column: CAS-116-3066-s003.xlsx-End_DTUA_genes-KIRP
Genes (195): ADAMTS4 ADCY4 ADGRB3 ADGRF5 ADGRL4 ADH1C ADORA2A ADRB1 AGTR1 AIRE AOC3 APOLD1 ARAP3 ARG2 ARHGEF15 ARMH4 ART4 ATP1A2 AVPR2 BAALC BDKRB1 BTNL9 C11orf96 C14orf180 C2CD4C CA4 CADM2 CALHM5 CCDC3 CCL19 CCL21 CD248 CD300LG CDA CDH5 CHRD CHST1 CLDN5 CLEC4G CLMP CNTFR COL25A1 CR1 CRHBP CXCL12 CYP4B1 DAAM2 DDX25 DIO3 DNM3 DOC2B DRP2 ECSCR EGFL7 EMILIN3 ENG EPAS1 ERG ESAM F13A1 F2RL3 FAM110D FAM43B FAM89A FBLN5 FCN3 FGF10 FHL5 FLT1 FMO3 FST FUT1 GALNT15 GCOM1 GFRA2 GGT5 GHR GIMAP6 GIMAP8 GJA4 GJA5 GPBAR1 GPR17 GPR4 GRAPL GSE1 GTF2A1L HAPLN2 HECW2 HIF3A HOXD3 HOXD4 HPGD HRC IGFBP5 IL1R2 IL33R ITGA10 IZUMO1 JCAD KIF19 LAMA2 LCN6 LDB2 LGI4 LHX6 LIMS2 LMO3 LMOD1 LOXHD1 LPL LRRC32 LRRTM2 MEOX1 MEOX2 MFAP4 MMRN1 MMRN2 MYZAP NEURL1B NFATC4 NGF NHERF2 NOS3 NOTCH4 NOVA2 NR1I3 NRN1 OMD PCDH1 PCDH12 PCDH17 PCDH9 PCOLCE2 PDE10A PDGFRA PDGFRB PDK4 PDZD2 PDZRN4 PFKFB3 PLA2R1 PLCG2 PODXL PPP1R16B PRELP PROZ PRRX2 RAMP3 RAPGEF4 RASGRF2 RASIP1 RGCC RGS7BP RHOBTB3 ROBO4 S1PR1 S1PR3 SEMA3G SEPTIN4 SH3BP5 SHANK3 SHE SLC5A10 SORCS2 SOX13 SOX18 SPARCL1 SRPX SSTR2 ST6GALNAC3 STC1 STON1 STON1-GTF2A1L SULT1B1 SYNE3 TACR1 TAL1 TEK THY1 TIE1 TIMP3 TIMP4 TMEM132C TMEM204 TMEM88 TMTC1 TNS2 TRIB2 TSPAN7 TULP1 WDR86 WNT16 ZNF385D ZNF726

Column: CAS-116-3066-s003.xlsx-End_DTUA_genes-PRAD
Genes (161): ABCG4 ADAMTS14 ADAMTS15 ADAMTS18 ADAMTS4 ADAMTS9 ADCY4 ADGRB3 ADGRG4 ADGRL3 ADM5 AIRE AKAP19 ANKRD33B ARAP3 ARHGAP23 ASIP ATP1A2 ATP8B3 B3GAT2 BDKRB1 BMP1 BTBD19 BTNL9 C11orf96 C14orf180 C15orf62 C1QTNF1 C8orf88 CA4 CCDC3 CCL13 CCN5 CD163 CD300LG CEACAM4 CLEC4G CLMP CNR1 CNTFR CORO6 CRYGN CSF3R CSPG4 CXCR1 CYP3A5 CYP4B1 CYTL1 DAAM2 DGKH DIO3 DYNLT5 EDNRB EXOC3L4 FCGR2C FCN3 FGD2 FGF10 FGFBP2 FHL1 FHL5 FILIP1 FLNA FSTL3 GALNT15 GFPT2 GLDN GLIS2 GOLGA8A GOLGA8B GOLGA8M GPM6B GPR142 GPR17 GPR173 GRAPL GSE1 HAPLN2 HAPLN3 HIF3A HOXD3 HOXD4 ID1 IL18R1 IL18RAP IL1R2 IL33R INSYN2B IP6K3 ITGA10 KLKB1 KRT222 LCN10 LCN6 LGI4 LHCGR LIF LILRB5 LIMS2 LMO3 LMOD1 LOXHD1 LPL LRRC3B MAMLD1 MAP1LC3C MAS1L MS4A4E NACAD NCAM1 NFATC4 NGF NID2 NOTCH4 NPTX2 P2RX6 PAPPA PCOLCE2 PDK4 PITPNM2 PLA2G4A PLEKHG2 PODN PRICKLE2 PTGES RARRES2 RASSF4 RBPMS RD3 RNASE2 S1PR3 SAMD4A SEC31B SHANK3 SLC11A1 SLC1A7 SLC5A10 SLC7A6 SLCO4A1 SMARCD3 SORBS1 SORCS2 SSTR2 STAB1 SYNE3 TAL1 TDRD10 TINAGL1 TLDC2 TLR2 TMEM100 TMEM132C TRIM9 TRIP10 TULP1 TULP2 UNC5B VENTX WDR86 ZFP92 ZNF154

Column: CAS-116-3066-s003.xlsx-End_UTUA_genes-TGCT
Genes (374): A2M ABI3 ACVRL1 ADAM28 ADAMTS12 ADAP2 ADCK2 ADD2 ADGRL2 ADORA2A AGL AIF1 AIF1L AIRE ALOX5AP AMDHD1 AMER1 ANGPT2 AOAH APBB1IP APOL3 ARHGAP42 ARHGDIB ARL5A ARRDC2 BEND6 BMAL2 BMP2 BTK C1GALT1 C1QA C1QB C1QC C2CD4C C3AR1 CA4 CASK CASP3 CASS4 CCDC80 CCL13 CCL19 CCL21 CCL3 CCND2 CCND3 CCR1 CCR2 CCR5 CCRL2 CD209 CD248 CD300A CD300C CD33 CD53 CD68 CD69 CD7 CD74 CDA CLDN23 CLEC12A CLEC4E CLEC7A CLIC4 CLSTN3 CMKLR1 COL1A1 COL1A2 COL3A1 COL4A1 COL5A2 CORO1A CPXM1 CR1 CRHBP CRYBB1 CSF1R CSF2RA CSF3R CST7 CTSC CTSK CTSS CXCL12 CXCR4 CYBB CYSLTR1 CYTH4 CYTL1 DAB1 DDIT4 DIO3 DOCK4 DOCK6 DOK2 DPYSL2 DYNLT5 DYRK2 E2F3 EHD4 EIF4EBP2 ELMO1 ENPEP ETS1 FABP5 FAM124B FAM20B FAM43B FCER1G FCGR2A FCGR2B FCGR3A FCN1 FERMT3 FGD2 FILIP1 FKBP10 FKBP9 FLI1 FLNA FMNL2 FMO3 FN1 FOLR2 FURIN FZD2 GAB2 GAPT GBGT1 GBP4 GCNT1 GCOM1 GIMAP1 GIMAP1-GIMAP5 GIMAP4 GIMAP5 GIMAP6 GIMAP7 GIMAP8 GMFG GNB4 GNGT2 GOLIM4 GPM6B GPNMB GPR183 GPRC5A GZMB HAPLN3 HCK HCLS1 HCST HHEX HIPK2 HLA-DMA HLA-DMB HLA-DOA HLA-DPA1 HLA-DPB1 HLA-DRA HLA-E HPGD HYCC1 ICAM2 ICMT ID1 ID3 IER3 IFITM1 IGSF6 IL10RA IL18RAP IL1R2 IL21R IL2RA IL32 IL3RA INSYN2B IQGAP1 ITGA4 ITGAM ITGB1 ITGB2 KANK3 KDM4A KIAA0040 KIRREL1 LAMB1 LAPTM5 LASP1 LCP2 LDLRAP1 LEFTY1 LGALSL LIF LILRA1 LILRA5 LILRA6 LILRB3 LILRB4 LMO3 LOXL2 LRP6 LRRFIP1 LSM2 LST1 MAP2K3 MARCKS MDK MDM2 MEOX1 MLKL MMGT1 MPEG1 MS4A4A MS4A6A MSC MSN MSR1 MYO1F MYZAP NACAD NCF4 NID2 NIN NIPSNAP1 NKG7 NMRAL1 NR5A2 NRN1 NRP1 NRP2 NRROS P2RY13 P2RY14 P2RY6 PAG1 PALM2AKAP2 PCDH1 PCGF2 PCOLCE PDCD1LG2 PECAM1 PHETA2 PIEZO1 PIP4K2A PITPNC1 PLCG2 PLEK PLS3 PLXNA2 PODXL POGLUT2 POLR3K PPCDC PPP1R16B PPP3R1 PRDM1 PRF1 PROCR PTMA PTPN11 PTPN12 PTPRC PXDC1 RAC1 RAPGEF2 RASGRP4 RBP5 RBPMS RD3 RENBP RNASE6 RNASEH2A RNF125 S1PR3 SAMHD1 SAMSN1 SASH1 SASH3 SCIMP SDC2 SDCBP SEMA3F SEMA6B SEPTIN11 SERPINB9 SFRP2 SH3KBP1 SIGLEC1 SIGLEC10 SIGLEC12 SIGLEC7 SIRPA SIRPB2 SLA SLAMF8 SLC19A3 SLC29A1 SLC2A3 SLC35E3 SLC37A3 SLCO2A1 SNN SNRNP25 SNX20 SOCS4 SOX13 SPI1 SPP1 SPRED2 SRGAP2B SRGN ST6GALNAC3 ST8SIA4 STC1 STC2 STMN3 STOM SWAP70 TASL TCF19 TEAD4 TEK TGFB1 TGM2 THBS2 THY1 TIAM1 TIMELESS TIMP4 TIPE2 TLNRD1 TLR6 TLR7 TLR8 TMC6 TMEM132C TMEM150B TMEM176A TMEM176B TMEM37 TMEM44 TMOD3 TNFRSF10A TNFRSF1B TNFRSF8 TNFSF8 TPM1 TREM2 TRPV2 TSPAN12 TYROBP UCHL1 UPP1 VCAN VENTX VNN2 WAS WDFY1 WNT16 WNT2B XIAP XXYLT1 YWHAH ZMIZ1 ZNF154 ZNF205 ZNF229 ZNF530 ZNF770 ZXDA

Column: CAS-116-3066-s003.xlsx-End_UTUA_genes-GBM
Genes (357): A2M ABCA1 ABI3 ADAM28 ADAMTS12 ADAMTS15 ADAP2 AFAP1L1 AGTR1 AIF1 AKAP19 ALOX5AP ANGPT2 ANGPTL2 ANO6 ANTXR2 AOAH APBB1IP AQP1 AREG ARHGAP15 ARHGDIB ARMCX6 ASIP BACH1 BMP1 BMP2 BTK C1QA C1QB C1QC C1QTNF1 C1orf162 C3AR1 C5AR1 CALCRL CASP3 CAV1 CCDC80 CCL13 CCL3 CCR1 CCR2 CCR5 CCRL2 CD163 CD164 CD209 CD248 CD300A CD300C CD302 CD33 CD36 CD53 CD58 CD68 CD69 CD7 CD74 CD93 CEACAM21 CEACAM4 CLDN23 CLEC12A CLEC4E CLEC7A CLIC4 CMKLR1 CNPY4 COL15A1 COL1A1 COL1A2 COL3A1 COL4A1 CPED1 CPM CPXM1 CR1 CSF1R CSF2RA CSPG4 CTSC CTSK CTSS CX3CR1 CXCR4 CYBB CYSLTR1 CYTH4 CYTL1 DAB2 DOK2 DPY19L1 DPYD DRAM1 DRAM2 ECSCR EDNRB EHD4 EMILIN3 EMP1 ENPEP ERAP1 EREG ERGIC3 F13A1 FABP5 FBLN5 FCER1A FCER1G FCGR2A FCGR2B FCGR2C FCGR3A FCGRT FERMT3 FGFBP2 FIBIN FKBP10 FKBP9 FLNA FN1 FNDC3B FOLR2 FPR1 FST FZD2 GALK1 GALNT10 GAPT GCOM1 GIMAP4 GIMAP6 GMFG GNB4 GNG12 GNGT2 GNS GPBAR1 GPNMB GPR183 GPR34 GPRC5A GPX7 GRAP GTF2A1L GZMB HCK HCLS1 HCST HEY1 HLA-DMA HLA-DMB HLA-DOA HLA-DPA1 HLA-DPB1 HLA-DRA HLX HMGB2 HOXD3 HOXD4 HSD3B7 HSPG2 HYCC1 ID3 IFNGR1 IGFBP4 IGFBP5 IGFBP7 IGSF6 IL10RA IL13RA1 IL16 IL1R2 IL21R IL2RA IL32 IQGAP1 ITGA4 ITGAM ITGB1 ITGB2 ITPRIP JAG1 KCTD11 KCTD12 KIAA0040 KIRREL1 LAPTM5 LGALS1 LGALS3BP LIF LILRA1 LILRA5 LILRA6 LILRB3 LILRB4 LMCD1 LOXL2 LPL LRMDA LSM2 LST1 MAP1LC3C MAPRE1 MARCKS MATN2 MDK MDM2 MEOX2 MFAP4 MMP19 MMRN1 MOCOS MPEG1 MRC2 MS4A4A MS4A4E MS4A6A MS4A7 MSN MSR1 MYL12A MYO1F MYZAP NCF4 NEMP1 NID2 NKG7 NR5A2 NRM NRP1 NRP2 NRROS NT5DC2 OSM P2RY13 P2RY6 PAPPA PCDH12 PCOLCE PCOLCE2 PDCD1LG2 PDGFRA PEAK3 PHETA2 PLA2G4A PLEK PLEKHA4 PLEKHG2 PLXDC2 POFUT1 POGLUT2 PPIC PRDM1 PRF1 PRKD3 PROCR PROK1 PRR5L PRRX2 PRSS23 PRXL2C PTPRC RARRES2 RASGRP4 RB1 RDX RGS1 RNASE2 RNASE6 RNASEH2A S1PR2 S1PR3 SAMSN1 SASH3 SCIMP SERPINE1 SFT2D2 SIGLEC1 SIGLEC10 SIGLEC12 SIGLEC7 SIRPB2 SLA SLAMF8 SLC10A6 SLC11A1 SLC43A3 SNX20 SOAT1 SPARC SPI1 SPP1 SPRY1 SRGN SRPX SRPX2 ST8SIA4 STAB1 STARD3NL STC1 STC2 STK17B STON1 STON1-GTF2A1L SYPL1 SYTL4 TANC1 TASL TBX15 TCF19 TCN2 TEAD2 TFPI TGFB1 TGFBR1 THBD THBS2 TIMELESS TIMP4 TIPE2 TLR2 TLR6 TLR7 TLR8 TMCO4 TMEM100 TMEM140 TMEM150B TMEM176A TMEM176B TMEM217 TMEM35B TMEM37 TMEM38B TMEM45A TNFAIP6 TNFRSF1B TNFRSF8 TNFSF8 TREM2 TRIB2 TRIM47 TSPAN12 TYROBP ULBP1 VCAN VENTX VIM VNN2 VSIG4 WAS ZDHHC12 ZIK1 ZNF699

Column: CAS-116-3066-s003.xlsx-End_UTUA_genes-PAAD
Genes (342): ABLIM3 ACSL5 ADAM28 ADAMTS12 ADAMTS14 ADAMTS18 ADAMTS2 ADCY2 ADGRL3 AFAP1 AIF1 AKAP12 ALOX5AP ANGPT2 ANGPTL2 ANTXR2 AOAH AOC3 AREG ARHGAP15 ARHGAP23 ARHGAP42 ARHGDIB ARMH4 ASPH ATP10A BCAR3 BEND6 BHLHE40 BMAL2 BMP6 BMPR2 BMX BTK C1GALT1 C1QA C1QB C1QC C1QTNF1 C3AR1 C3orf80 C8orf88 CALCRL CALHM5 CALML4 CAV1 CCDC80 CCL13 CCL19 CCL21 CCL3 CCR1 CCR5 CCRL2 CD209 CD248 CD300A CD300C CD53 CD58 CD68 CD69 CD7 CD74 CD93 CDA CDC42EP2 CEACAM21 CERS1 CERS6 CHST1 CHST11 CHSY1 CHSY3 CLDN23 CLMP CNPY4 COL1A1 COL1A2 COL3A1 COL4A1 COL5A2 CORO1A CPED1 CPXM1 CR1 CRIP2 CRYBB1 CRYGN CSF1R CSF2RA CST7 CTSC CTSG CTSK CTSS CTTNBP2NL CXCR4 CYBB CYSLTR1 DHDH DOK2 DOK6 DPY19L1 DPYSL2 DRP2 DUSP5 E2F3 EDIL3 EFNB1 EFNB2 EMP1 ENPP2 EPS8 EREG ERO1A ETS1 EXOC3L4 F10 F13A1 FAM124B FCER1A FCER1G FCGR2A FCGR2B FCGR3A FCGR3B FCN1 FERMT3 FGD5 FGF11 FGF2 FHL2 FIBIN FKBP10 FN1 FOLR2 FPR1 FST FZD2 GAPT GBP4 GCNT1 GFPT2 GGT5 GIMAP1-GIMAP5 GJA5 GMFG GNAI1 GNAI2 GNB4 GNG2 GPBAR1 GPNMB GPR142 GPR183 GPRC5A GRAP GSN GZMB HAPLN3 HCK HCST HLA-DMA HLA-DMB HLA-DOA HLA-DPA1 HLA-DPB1 HLA-DRA HPGD HSPG2 HTRA1 ID1 IER5L IFITM1 IGFBP4 IGFBP5 IGFBP7 IGLON5 IGSF6 IL1R2 IL21R IL2RA INSYN2B IQCJ-SCHIP1 ITGA1 ITGA4 ITGA9 ITGAM ITGB1 ITGB2 ITPRIP KCTD12 KIRREL1 KLF2 LAPTM5 LCP2 LGALS1 LGALS3BP LIF LILRA5 LILRB4 LMCD1 LOXL2 LRCH2 LRP1 LRRC32 LRRC8A LRRC8C LST1 MAP4K4 MCTP1 MDK MEOX1 MGLL MICAL2 MMP23B MPEG1 MRC2 MS4A4A MS4A6A MS4A7 MSN MSR1 MSRB3 MXRA8 MYL12A MYL9 MYLK NACAD NKG7 NLGN3 NMNAT2 NRP2 OMD OSM P2RY13 P2RY14 P2RY6 PALM2AKAP2 PCDH1 PCOLCE PCOLCE2 PDCD1LG2 PDE4D PDGFRB PDZRN4 PEA15 PLA2R1 PLEK PLEKHG1 PLEKHO1 PLS3 PLXDC2 POGLUT2 PRAF2 PRDM1 PRF1 PROCR PRR5L PRRG1 PRRX2 PRSS23 PTGES PTPRC RAB31 RASGRF2 REEP3 RELT RENBP RFTN1 RGS1 RGS7BP RNASE6 RPL39L RRAS SAMSN1 SASH3 SCIMP SEMA7A SERPINB9 SERPINE1 SFRP2 SH3KBP1 SIGLEC12 SIGLEC7 SKAP2 SLA SLAMF8 SLC2A3 SLC7A5 SNX20 SORCS2 SPARC SPI1 SPNS3 SRGN SRPX2 SSTR2 ST8SIA4 STC1 STON1-GTF2A1L SULT1B1 TACR1 TASL TBX15 TFPI TGM2 THBS2 THY1 TIAM1 TINAGL1 TIPE2 TLCD2 TLR6 TLR7 TLR8 TMCC3 TMEM150B TMEM176A TMEM176B TMEM200A TNFAIP6 TNFRSF10A TNFRSF11A TNFRSF1B TNFRSF8 TNFSF8 TRABD2A TREM2 TRIM46 TSC22D1 TYROBP ULBP1 ULBP2 UNC5B VCAN VNN2 VWA3A WAS XXYLT1 ZFHX4
